Paper: PMC10158031
Gene lists read by software from the paper's tables and supplementary files (Rummagene). Names were converted to human gene symbols, whatever the organism studied; row order is not kept.

Column: ijbsv19p2114s1.pdf-3-gene
Caption: Supplementary figures and tables  Click here for additional data file
Genes (21): ABCA13, ADGRV1, APOB, CACNA1E, CSMD3, CTNNB1, CUBN, DOCK2, FAT3, FLG, HERC2, HMCN1, LRP1B, MUC16, OBSCN, PCLO, RYR2, SDK1, TP53, TTN, XIRP2

Column: ijbsv19p2114s1.pdf-4-id
Caption: Supplementary figures and tables  Click here for additional data file
Genes (5): ACADL, ACADM, CPT1A, CPT1B, CPT1C

Column: ijbsv19p2114s1.pdf-5-TF
Caption: Supplementary figures and tables  Click here for additional data file
Genes (11): CEBPA, CEBPB, EED, ELF1, FOXA1, FOXA2, HNF4A, HNF4G, MAFF, TEAD4, YY1
